Paper: PMC2838864 (part 4 of 4)
Source: Rummagene, which extracts columns of genes from supplementary tables. Genes are given as human symbols even where the study used another organism, and not in the table's order.

Column: 1471-2105-11-108-S3.TXT--Unnamed_1
Caption: the "B" (down) group (see examples of SplicerAV output in additional files 1, 2, **3**)  Additional file 3Tab delimited SplicerAV output of E2F3 vs. GFP over-expression  Click here for file
Genes (2055): FKBP8, POLR1C, MTHFR, DGCR2, PHF20L1, GNS, CLCA2, MYLK, PRRC2C, BRD1, RASSF7, LIMA1, ZBTB7A, PTGS2, RUFY3, LRP8, RO60, LUC7L2, IQGAP1, EIF5, NUDC, ARTN, PRKAR1A, MR1, ITGAV, MAPK12, ILF3, CD6, POLR1D, ELAVL1, CHMP6, SLC35E1, RAC1, CXADR, NKIRAS2, MPRIP, CD59, MRM2, PUM1, SH3PXD2A, ACLY, ACSL3, UBALD2, DMWD, SORBS1, ERLEC1, BAG6, EHD2, P4HA2, CDYL, RPRD1A, DNAJC10, PBX2, OBP2A, TMED7, MED8, MAPK1, POLR2E, TMED5, C1QBP, SLMAP, ETS2, TNFRSF25, DBF4B, CPD, UBAP2, ZNF12, SERINC3, JAG1, SPTBN4, TOP2A, DAZAP1, IQCB1, CRIM1, BAIAP2L1, PTP4A2, SEC22C, SLC44A1, ZNF281, CDC5L, ESYT2, CCDC8, ABCC3, BRD4, ATXN1, PGS1, ALDH18A1, LMAN1, SUGT1, EMP1, AQP2, FBXW2, TRIM44, LRRC8A, NAP1L1, CCNG2, ARHGEF2, GPR153, ASAP3, CNPPD1, SHB, ZBTB44, ARPC2, TSEN54, ALDOA, PICALM, CYB561, RPL28, KRT10, RPL37, SFSWAP, CTSC, SAV1, SH2B1, KRTAP4-7, SCAF11, RAB15, TTC3, ETV6, HES1, CYP2D6, TIAM1, MYL6, MTMR2, SFT2D1, HEG1, CLN3, JRK, ITGB6, MBNL1, REXO2, TNS4, DICER1, ADCY9, LARS1, RALY, INHBA, GOLGA2, UBE2R2, TUBB, DIMT1, DNAJC1, ZBTB7B, ACTR1B, C2CD5, MRPL42, PPP4R3B, CD109, GTF3C1, PSMA1, S100A11, NEO1, ANKIB1, POLR2J2, LSP1, MYO9B, ITPK1, INKA2, NBN, TRPS1, SLC43A3, CD55, MAP3K20, PRNP, ERBIN, SIGMAR1, HNRNPC, PRPF4, EI24, SNX19, ACAP2, RRP1B, NADSYN1, STAU1, NAV1, PIK3C2A, SGSM2, ZFP36L2, SCARA3, DDHD2, NSD2, MAPKAP1, SLC22A23, DDX3X, TOR1A, SETX, SHC1, SIRPA, PIGO, AKR1C2, MPZL2, DENR, SHMT2, SVEP1, VOPP1, CYB5R3, DAXX, OSMR, TEAD4, CLIP4, CHI3L1, GTF2F1, XPNPEP1, SNX5, NDRG1, GLYR1, C6orf62, PHC2, SCNN1A, SAR1B, SLC25A28, SRP72, BBX, SLC6A17, MDGA1, EXOSC4, MTHFD1L, TMEM230, MAF, SCAMP2, RAB6B, GPAA1, PHPT1, DCTD, PI4KB, CASP1, ZNF664, STIP1, AGPAT2, GRPEL1, MIEF1, RDH13, GRSF1, JTB, WNK1, HPS4, CDKN3, GALNT10, SMCHD1, KDELR3, AK8, ARFGEF1, CEP350, JARID2, GNAO1, STK11, BRD7, SLC16A1, PLXNA3, ARID1A, DAB2, SGSM3, NF1, PLA2G4B, SHROOM1, GOLGA4, FARP1, SYNE2, C6orf89, CYGB, OPTN, DNAAF9, SLC39A3, KANK1, COX4I1, IL6ST, PDCD6IP, SPOCK2, TOMM70, SRRM1, COL4A6, SON, SUB1, SLC6A8, NFE2L1, MGAT2, FGFR2, TSEN15, CCNL1, PDCD6, RBM39, RSRP1, LAD1, CHTOP, EPHB3, SPEN, CD47, OTUD7B, MPZL1, RBM5, MTUS1, NKTR, CDCP1, CMPK1, NIPAL2, CSNK1A1, PDHA1, EXT1, RCN2, PDIA3, MACF1, VPS13D, GM2A, G3BP1, DNAJB9, SET, CAMK2D, STYXL1, ABCA1, TCP11L1, SFTPC, NMD3, IGF2R, INTS11, RAB4B, PITPNB, APTX, SF3B1, CMTM4, TMEM9B, PPP2R5B, PDGFC, RPN2, ZNF444, SAE1, SEMA6B, MAP2K7, ZZZ3, RRM1, JAK1, HLA-C, CISH, ZBTB38, GLMP, LSM4, MTF1, CAMKK2, HYCC1, DERL1, RAB5A, DDOST, SH3GLB1, ADGRG1, FNBP4, SEL1L, PTEN, MKNK1, DDX31, RPL22, HSPA13, FLNB, DYNC1H1, LUZP1, B3GNT2, TNFRSF10A, SMARCC1, NUS1, FGFR1, FERMT1, SULT1A2, DHCR7, GLT8D2, GOLT1B, OSBPL6, KLHDC4, ACTR3, SPTLC2, SNRPA1, BPTF, FEM1B, PCGF1, SND1, SIPA1L1, LAPTM4B, BCL2L11, RAB43, CTNNA1, BCAR3, CARD10, LARP1, ADAM15, CCT2, SBK1, NOTCH2, NEDD4L, CTBP2, SORBS3, SRA1, HNRNPK, S100A10, CXXC1, TKT, HNRNPUL1, HTATIP2, SETD5, HNRNPUL2, ADAP1, HIP1R, CUX1, PPP1R12A, COQ9, NCR2, CDKN2A, CDC42BPA, MKS1, SNX3, CASK, CCND2, UBE2D2, PTGDS, CSE1L, ZNF146, HSPA9, RRM2, ERO1A, CLCN3, FXYD3, NLRP1, RHOT2, ZCWPW1, KHSRP, LATS2, CFB, ALDH3B1, PDLIM5, SAFB2, KLK7, TBX19, GFUS, ZNRF1, TMEM87A, TOX4, GNAI3, SMARCB1, COL5A2, KLHDC3, SCARB1, CDC42SE2, LYAR, CKAP4, INTS5, FKBP11, MMP28, NETO2, COL6A2, HOMER3, POLDIP2, IHH, GRN, PLAUR, ACTN4, VDAC1, KPNA4, PPP6C, PEG10, MAPKAPK2, MBD1, RBM25, CTDSPL, ITGB5, IGSF3, LYPLA1, TNFRSF21, ROCK2, MAST2, GALNT1, GRB10, SFPQ, ZNF451, WIZ, RANBP3, IL17RB, SUPT6H, RAB40C, ATRN, EFEMP1, PRODH2, ANXA4, RTL10, RUVBL2, CLDN1, EGFR, SREBF2, KDM3B, TUSC2, PEBP1, CNTROB, PSMD1, CYP2U1, DNAJA4, ANAPC4, C1RL, ARVCF, DYNC1LI2, EPPK1, KDM5B, MBTPS1, ZNF655, PLEKHG5, HNRNPA3, USP33, ADAMTS1, QSER1, TCEA1, DBNDD2, MEAK7, WDR1, SRPK1, CCNI, FUT6, KLF6, MED13L, EWSR1, FLRT3, CFLAR, HIVEP3, SRD5A1, XPO6, HNRNPR, DARS1, KIF5B, SLC25A12, SDAD1, DMPK, RABGAP1, TMEM165, FST, PON2, WIPF2, MCCC1, ITGA6, CMTM3, TMBIM4, RPL17, ESYT1, ARL6IP5, SOX9, AHNAK, SLC30A7, PAFAH1B1, PEA15, SLC4A11, TSHZ3, CDC16, GAS6, NFAT5, ALKBH5, SLC52A2, GBP1, PAPOLA, PWP1, EPS8L1, WDR45, JUND, TNFSF10, F11R, SFRP1, APH1A, DNAJB12, NCOA1, HDAC6, SKAP2, SLC35D1, SPTAN1, MAX, GRK6, PPP4R3A, CLYBL, IL13RA1, LZTS2, SRSF4, CDC42EP3, STRADA, OGA, MYH14, U2SURP, USP36, PNN, RUFY1, YIPF6, RARA, CDV3, IRS2, GAK, DSC3, LMNA, DIAPH1, SMTN, HSPD1, G3BP2, RNF213, KLC1, CDS1, DR1, SMARCA4, NEMF, FLOT1, SMIM7, INO80, EIF2S2, UBXN4, CALM1, IVNS1ABP, RPL13A, PDPN, SERPINE1, HACL2, PLPBP, MBP, RNF19B, CLIC4, TAF15, DUSP6, MGST1, BUB3, SKP2, HDAC5, MAU2, CAPZB, EXOC6B, PABPN1, MORC2, ANKRD28, PAK4, LIMS1, PDZK1IP1, BTG1, CNOT6, UNC93B1, MED19, PLEKHA5, FAM120A, PDXK, PARVA, HFE, HNRNPM, IRF5, KIAA2013, SAP30BP, CCDC92, MYO1B, PPP1R10, MLXIP, LIMK2, CAST, TRAPPC2L, ARHGAP35, TRAPPC9, RBMS3, DHX40, CTIF, SEC23B, RAB12, RER1, ZRSR2, CIRBP, RHOD, ANKRD11, CARS1, FADS1, UBTF, FAM3A, CELF1, RAE1, AKAP13, COBLL1, F2R, CABP4, TCF7L2, HDGFL3, TRPM7, ATXN7, NR3C1, TBC1D9B, TNRC6B, F2RL1, MAST4, TMBIM6, ARID4B, MAFF, ANKRD17, RALBP1, SSBP2, SSU72, TBC1D5, KLF10, NDUFB10, SLC12A2, CBX4, KLF5, AGGF1, ARF4, USP4, DST, IPO7, NAP1L4, AP1G1, ACTG1, VPS37C, WIPI2, RAB11FIP3, MRPL30, CALU, CPSF1, VPS13B, TCF3, YWHAQ, RBPMS, RNF7, SEC23A, TES, ADAMTS5, MAP3K2, PRR14, TACC1, TMEM132A, FRMD6, RUBCN, FEZ2, SYNCRIP, MRPL9, YAP1, PIGL, PLXNB1, FAM162A, MAGI1, EPM2AIP1, PQBP1, AKAP1, RANGAP1, WASHC4, NFIX, SSR1, CHD4, ARHGAP9, IGF2BP2, SURF4, NET1, ATP5F1C, OSBP, HEMK1, NLGN2, USP21, KCNJ5, URI1, ESRP2, CSNK1E, ESRP1, RYK, GPM6B, SLC7A1, GALNT2, TMEM37, GABPB2, TMEM9, IFI16, SLC66A1, GLUD1, ECE1, CDH11, NELFCD, MTO1, RNASET2, MRPL41, PROSER1, IDS, CEP57, KPNB1, RBM10, LAMP1, XIAP, FOSL2, SEMA3F, MED23, PAWR, B4GALT5, PIP5K1A, LSM14A, CIZ1, SOWAHC, LDB1, WDR48, MESD, NCOA5, SPG7, BTG2, PGAP6, TEAD2, ADNP2, CGGBP1, PGLS, MTMR3, ABI1, SCRN2, GRK2, NECTIN1, HSP90AA1, LAMC1, SH3KBP1, TRIM33, TMEM222, PKP4, BCAP29, GPSM3, SCAMP1, LARP4B, BCLAF1, HADHA, FLNA, POMT1, PRKAB2, G6PC3, DSG3, PIGQ, NT5E, C1orf116, HGH1, YES1, TM4SF1, TTC7A, RC3H2, FRYL, FMR1, KLF16, JMJD1C, TFDP1, AAK1, ADPGK, YPEL5, NUCB1, SLC5A3, DBI, MSRB3, SMAD2, TEX264, N4BP2L2, SLC7A8, COPZ1, TAOK2, FAF2, LAMTOR5, RAB14, LURAP1L, GAPVD1, TMED9, FAS, BLVRA, SLC2A4RG, GYG1, FNTA, PNISR, SPEG, TRIO, C11orf58, MAP1LC3A, CDS2, SMARCA2, WWP2, ARHGEF1, WDR41, SNX27, AK2, SKIC8, SRSF8, GART, FXYD5, ZNF598, HNRNPA0, PELI1, CBL, PBXIP1, DYNC2I2, PRSS12, FSCN1, TMED2, TM9SF1, BMP1, LDLR, COL6A1, RRBP1, CAT, RBCK1, RAI1, SAMD4B, SF3A2, KCNK1, SPG11, HIC2, EXD2, UBE2L3, BTF3L4, ARF3, ZNF419, ZMYM6, UBR2, CDK5RAP2, TEX261, NOAZFP, GGA1, ATP6V0C, TMC6, PAXBP1, HM13, TMEM39A, EIF4EBP2, UBE2Z, NPAS2, PMEPA1, NFIC, TNPO1, HMGXB4, REEP5, SERBP1, CREB3L2, PRMT2, NOLC1, RAD23B, TENT4B, TASOR, TMTC3, TRAK1, DNAJA3, TMEM129, FASTK, WWC1, DSC2, POLR3C, FLYWCH1, GTF3C2, TMEM87B, MYOF, SH3D19, CBFB, MYO1E, COL12A1, TGFBR1, HIGD1A, MTA1, MMP14, NTRK3, LRP1, SUPT20H, VEZT, VAMP3, SIN3B, OCIAD1, GET4, IWS1, ZC3H15, GOLGA3, WRAP73, HNRNPH3, MTMR1, STK4, ICMT, STK36, KRCC1, KIRREL1, EP400, KMT5A, ATP5PD, PHF3, PHYKPL, TRAFD1, TNIP2, MVK, SRSF2, BTN2A1, SH3TC1, CDK12, RTEL1, ERLIN1, KCTD13, APOE, PLXNA2, FZD1, CC2D1A, PSMB4, SERP1, EMC1, HAX1, CTSB, NOP56, MKNK2, ING4, PDLIM4, PAM, CD24, POLR2C, CLN6, WSB1, FRMD4B, MYDGF, PACS1, CALM2, FBXL18, WDR74, CSRP2, CYBRD1, NONO, CDH1, AXIN1, ARPC4, AKR7A2, ARL4C, BEST1, PXK, ATP2A2, HNRNPH1, TTLL12, ACP1, AP1M1, INTS15, ZNF638, SPPL2B, RBBP6, RICTOR, SUPT4H1, MAN2A1, SENP6, STARD10, USB1, MTX3, MID1, TRIR, MIB1, KCTD10, GRB2, NUDCD3, ATG4B, SLC35F6, WEE1, RAB34, SRPK2, UBE3A, LRRC43, MYO1C, TJAP1, ABI2, PC, AKAP12, MAN1B1, HTT, RPL4, TCOF1, SEMA4C, DCAF8, BCL2L13, EFCAB14, YWHAB, HADH, TRA2B, ABLIM1, LRRFIP1, OTUD5, UGGT1, SRSF5, RETREG2, IL1B, AKR1C1, GGNBP2, ZFP36L1, CNOT7, TM2D1, CASR, DLL1, PLOD2, ADD1, MAP3K7, VRK3, ADSL, CD74, ENAH, EZH1, ESPN, CDH4, YWHAZ, TMEM41B, SQLE, MTMR11, NR2F6, ANGEL1, PLPPR2, SLC44A2, TACC2, DBN1, WDFY3, KLK4, METAP2, ARFGAP1, TRIOBP, SNRNP70, TINF2, RBMX, ATAD3A, UPF3A, YME1L1, PRPF38B, MALSU1, CBS, TAGLN, GIT1, LAMP2, RAP1A, HRH3, WDR59, MAP7, POU2F2, SLC4A7, GATAD1, ZNF93, NQO1, DSG2, FZD7, NSG1, FBXO42, CAVIN1, CXXC5, CD99, CBFA2T2, TPM4, ADNP, DDX21, CAPRIN1, MUC1, TSPAN3, RAD1, TRA2A, CAP1, CAMTA1, PHLDB1, PTGR1, GLUL, FBLIM1, SEMA6A, IFRD1, CEBPG, CCPG1, CHAF1A, WFS1, RAB27A, ACIN1, FUBP1, CANT1, AK1, CABIN1, NFIB, TMEM259, VPS13A, HLA-E, ECHDC2, PYCR2, NOP53, FGD2, SLC25A35, MYO5A, APLP2, SCARB2, CD44, ATP6V1D, ATP2B1, PYM1, WDTC1, TUSC3, PSEN1, COL8A2, NIPBL, SEC61A1, CXCL8, SGPP1, RFX5, ACTR1A, COL1A1, METRN, RPP14, TLE1, MICALL1, PDCD4, NACA, OS9, ANXA1, GSN, DXO, RTKN, CCN1, ENDOD1, LNPEP, KPNA1, GADD45B, PTK2, OGFR, TMPRSS2, AGTRAP, SMARCE1, TIA1, TPD52L1, PSMD10, FOXP1, FBXO21, FEN1, PEX16, TNK2, FSTL3, KIAA0319L, NABP1, CD58, ADGRL1, MTDH, AP2B1, ACAP3, RPA1, APP, RNF114, TCTN3, PSME3IP1, NSFL1C, KCTD12, RASAL2, FZR1, ARID1B, SLC26A6, SORT1, ZC3H7B, PAPOLG, AMFR, DVL3, UQCRB, SLC1A4, OGFOD1, RHPN1, U2AF1, TIMP2, SOX4, PPP2R2A, BNIP3L, CALD1, NUTM1, CDK16, SYDE1, STIM2, MACROH2A1, HLA-G, SLAIN2, OAZ2, TAX1BP3, LRPPRC, NFKBIZ, FAF1, MAFK, CDK19, PTP4A1, PPIF, MKI67, SLC25A37, TPM1, MGAT4B, SAR1A, RIMKLB, PTCRA, YWHAE, NDFIP1, DDX17, GSS, NPRL3, TMEM204, PSME4, STAT6, AFF4, TIMM10B, ALCAM, LUC7L3, RECQL4, ZNF106, LUC7L, IDI1, PPP1R15A, TMEM234, UGCG, WLS, STX12, GRHPR, TMEM43, GHITM, SSH3, WDR77, EIF1AX, BCL11A, NDFIP2, SLC2A9, SPARC, CTDSP2, EML3, SF3A1, ZNF410, SEC31A, FADS3, OSBPL1A, SRPRB, LDLRAD4, TMEM127, ANP32A, ZFAND3, GPC6, PPP1CB, SEMA3C, OSBPL10, CACFD1, WDR33, CCDC80, E2F4, UBA2, AP2A2, NCOR2, ATOSB, SERPINB13, MIMS2, RARRES1, GNB1, ST14, PER1, PLK3, IPO5, LAMC2, SMAD5, SLC9D1, GOPC, FKBP5, JPT2, CYFIP1, BTF3, BMPR2, LRP11, ATP2B4, PTGS1, BICD2, WWC3, RELA, AQP3, SLC41A3, HSP90B1, CUL3, PLPP5, GPATCH4, CELF3, TTC17, SAT1, TRAM1, TMEM168, ANXA7, HNRNPD, RAP1GDS1, ALS2CL, MMP25, UBAP2L, SLC25A11, PARP6, TRAPPC12, BACE2, CYP51A1, SNX24, EIF4A1, SH3BGRL, PSAT1, NADK, C11orf24, ABCG1, TPP1, SCAND1, PLEKHA1, FBXO31, TRIM29, TMX4, KIF1B, CMTM6, ZCCHC17, GORASP2, TMCO1, OSBPL3, MLEC, AIG1, VEGFA, EPN1, GJC1, ABHD11, ATG13, CAPN15, FXR1, P4HB, ARIH1, GOLGA7, TSPAN31, B4GALT7, LTBP2, PRSS23, CMIP, ARAP1, ARL8B, TRABD, MEF2D, PDLIM7, ULBP2, ZKSCAN1, IRF6, SULT1A1, FBXW7, SEC62, SPINT1, RBFOX2, TBC1D2B, DOCK5, PRKD2, LANCL1, ITGB4, STC2, NRIP1, FN1, DCBLD2, GDI2, CTNNB1, DDAH2, PITPNA, BNC1, EEF2, MCC, MELTF, MAP4, SLC23A2, SDC2, MYCBP2, FOXO1, DAAM1, DHX36, EPAS1, BCAM, KDM4B, CKAP5, HBEGF, PPP6R3, B4GALT1, UBE2N, SNCA, PDP1, PRKAR2A, SREK1, NAV2, SNX6, HNRNPL, ZC3H13, SSH1, UFM1, GPR137, TIMP3, CAMSAP2, ADCK2, PVR, CTTN, PERP, MAPK1IP1L, RGS12, MED13, CORO1C, ARHGDIA, LOXL2, TXN2, NRG1, PRICKLE4, SLC39A6, FBXO9, PPDPF, CAMK2B, PDIA4, UBQLN1, CORO1B, STX16, WWOX, SLC39A13, SLC29A1, MBNL2, PPM1F, KMT2A, SLC39A14, HACD2, MET, AGA, UFL1, ATP11A, CCDC93, SNAPC4, BIRC6, BHLHE40, ESRRA, HLA-F, ATP11B, ERMP1, CLU, LITAF, VAMP2, CTSD, BSDC1, CLIP1, EPHB4, PLXNA1, FAHD2A, ADAM9, DAZAP2, SASH1, LPCAT2, KDM2A, SRCAP, CLPTM1, XPO7, GSE1, ACTR2, CLCF1, TNRC6A, AGO2, DEGS1, SELENOW, SEC11A, PBX1, KCTD15, CDK3, SLC33A1, ACSL1, MBD4, SESN2, WHR1, SH3GLB2, PPME1, OTUB2, PLEC, IFT43, HACD3, VPS35, TM7SF3, UBE2D3, HYPK, TGFB2, TBC1D22A, PRPF40A, BMPR1A, ACAA2, COPB1, PPFIA1, ERLIN2, RPS6KA2, KRT17, DCAKD, ITM2B, KCNIP3, DDX42, TTLL4, AP2S1, DGCR8, DNAJB1, ANKRD10, RIPOR1, BIN3, NBL1, SGCB, GSTO1, CALR, TNFRSF10B, FLRT2, ASXL1, KIDINS220, ALDH3A2, MAP1LC3B, ID4, MICAL2, DNAJB6, FTSJ1, YY1, ANXA2, SLC25A36, SSR3, NIPSNAP1, CFAP410, LTAP1, ITGB8, PPP3CA, PPTC7, PURA, RUNX1, PRKCSH, LRRFIP2, ARF1, STAT3, FBLN1, MCM4, GTPBP1, EGR1, CD46, EDF1, ADD3, SMARCD1, PKP3, ANP32B, SH3RF2, BABAM2, THBS1, SNU13, CLTB, SCD5, EMP2, SPTBN1, RTN4, HSP90AB1, NPEPPS, RNF126, TP53, RAB2A, PDCD5, EIF2B4, GSPT1, PRRC2A, SLC25A29, XRCC5, RHBDD1, STAT5B, DNAJC16, PCNP, PALLD, CRTAP, ASAH1, CD164, LAMA1, NDUFB8, TOM1L2, ANAPC16, MAP3K4, GSK3A, MAPK8IP3, KIAA1217, ZFP90, FBXO7, PKD1, CBX6, WAPL, POFUT2, TRIM25, IGFBP4, DHX15, ELOVL1, JPT1, CSDE1, SLC35H1, MCL1, GDE1, EIF4G1, RHBDD2, CHFR, SNRPB, MARK4, GABBR1, CA12, EPRS1, MYADM, ABCE1, CSRNP2, ATP5IF1, PLA2G6, KHDRBS1, DYNLRB1, FAM222B, SPOP, MESP1, RPAP2, IGF1R, PKM, SMDT1, PLCD3, ARL1, CITED2, PCYT1A, EXT2, ANKFY1, LTBP1, DCBLD1, TMEM245, SLC11A2, RAB5C, IP6K2, ATP6V0E1, RAP2A, PURB, MFF, PREP, ATN1, TAP2, TBXA2R, TFAP2A, HSD17B14, SS18, IGFBP3, PHLDA1, DDR1, EPHA4, TPGS2, MED12, PARG, DAPP1, UBA6, TSPAN14, HMOX2, HNRNPA2B1, AKTIP, PHF20, RPS16, GID8, MTCP1, PPIG, NNMT, ACTN1, MXRA7, GANAB, MAML2, TOP1, RARG, RAB10, SBNO2, CDK6, MDM4, PHF23, SEPHS1, TOR3A, RASEF, COPS7B, ZNF133, COL4A2, N4BP1, NAA38, UBE2H, EIF5A, RTF2, AGAP3, OGT, CRK, LTBP4, ADH5, CLINT1, MRAS, UVSSA, SRSF1, TRAPPC3, TNFRSF1A, ATP2C1, ANK3, FNDC3B, RAD21, ETF1, ECPAS, CNPY2, CHURC1, ATP6AP2, ITGB1, MKKS, MRPS18B, AGRN, GALE, YTHDF2, MFAP5, RANBP2, GFPT1, TENT2, PRDM2, SIRT6, TFRC, ICOSLG, PI3, ECHDC1, B2M, GATAD2A, LARP4, ST13, GTF3C4, CSNK2A1, RAN, MRPS22, ICAM1, OTUB1, RNPS1, DLG1, AIF1, KLF7, UTP4, SBF1, SRSF3, IDH1, PSMB2, ATP13A3, ATP5MC3, NCOR1, EZR, HSPH1, ASPH, YARS1, ADARB1, DPP9, PLAU, ZBTB43, GPC1, PCMT1, MED28, HAPSTR1, PCBP2, MCAM, TXNIP, YIPF5, SUGP2, HR, COPS8, CEP170, GDPD5, COX5B, SULF2, RHOA, UQCRC2, PROM2, PAIP2, TNK1, H2AX, CCT6A, DCTN5, TM2D3, SLC7A11, CDC42EP4, PARP2, PTPRF, THOC2, SDC1, CNIH4, NFATC2IP, GOLGB1, HSPA5, POSTN, TAF2, ERRFI1, RSPRY1, EPC1, TMEM167A, POGLUT1, TP63, LAMB1, LGALSL, APOC1, MAN2C1, LRCH4, CTBP1, MLLT6, FKBP15, R3HDM4, CSNK1G3, DCAF7, NRP2, VAV2, CEP164, PBRM1, TNFAIP3, SLC20A2, IRAK1, NIBAN2, MIER2, MCOLN3, EIF3B, LRBA, AZGP1, PNPLA8, MZF1, SRRT, COL7A1, KDELR1, UBE2G1, MRTFA, LEPROTL1, ABCC1, TAX1BP1, PRKRIP1, PDE1C, ZBTB4, BAG1, SDK2, RRAGC, MICAL3, ZRANB1, ZMYM4, XDH, PFDN5, SLC30A5, OSBPL8, TGOLN2, SERPINA1, ARHGEF7, TAOK3, ELL2, TRIM8, RYBP, PGRMC1, UBE2G2, PDPK1, TMEM50A, ZNF83, HMGN4, NF2, GPBP1L1, CDC50A, PRRG4, RNF13, MAPKAPK3, SYPL1, TAF1D, DCTN1, MORF4L1, CDK10, EFNB2, CD2BP2, CYP1B1, AASDH, ANTXR1, EIF5B, SFI1, USP7, VANGL1, SERTAD2, ANKLE2, PXDN, GPR107, TMEM107, MPHOSPH8, MED25, SFN, GNA12, RBM17, RALB, MYO6, CAV2, SP1, U2AF2, NXPH3, NIPAL3, CYB5A, LPIN1, RNF123, RALA, TRAM2, RIOK3, HIPK2, AFF1, DNM1L, WAC, CCDC47, FYRD1, KDM6B, KMT2C, GPATCH8, MARCKS, THSD4, BTBD9, AXL, DKC1, GNG12, STK24, KLHL9, DESI2, HNRNPDL, SDF4, STOML1, ZFR, ARHGAP5, TMX1, MAP2K2, NCK1, COL4A1, ESD, NFIA, TTBK1, LRRK1, SRGAP3, SEC63, ASAP1, GNAQ, CSNK1G2, CCNY, TREX1, IDE, DUSP22, ETS1, SLC15A4, AHCYL1, TBCB, FOXO3, SNRNP27, ZMYND8, SRRM2, HMGCR, AHNAK2, NUFIP2, CHD7, HMG20B, PPIC, FAR1, PTGFRN, GLS, HIPK1, MARK3, IDH3B, PARD3, COL27A1, IKBKG, VCAN, EXOSC7, CTNND1, NOL6, PTPN2, GABARAPL1, BAZ1A, EMC8, AJUBA, MED16, KPNA3, USP31, TARDBP, H3-3B, TMEM161A, QKI, BICD1, FBRS, CXCL14, HPX, WTAP, ZDHHC5, RAB18, ZBTB17, KAT6A, TMEM41A, PRKDC, TSPAN5, GIGYF2, HNRNPU, GNAS, RPUSD3, INTS10, GSTM1, SAMD4A, PTBP1, UXS1, MRPL51, AP1M2, TNPO2, RABGGTB, LMF2, CHD1L, NOTCH1, YIF1B, TPCN2
